Paper: PMC8790917
Source: Rummagene, which extracts columns of genes from supplementary tables. Genes are given as human symbols even where the study used another organism, and not in the table's order.

Column: 13059_2022_2607_MOESM3_ESM.xlsx-Table_S2-Table_S2_Putative_false_positive_cancer_drivers
Caption: the three sources of canonical cancer drivers [17–19] to exclude false positives (Additional file **3**)  Additional file 3: Table S2. Putative false positive cancer drivers
Genes (48): CNTNAP5 OR5L1 MUC16 MUC4 OR10AG1 TFPI2 MB21D2 CNTN5 OR6K3 NFATC2 OR4C46 DNAH5 OR11L1 PCLO LRP2 BBS9 CNTNAP2 OR10G9 RYR2 OR8H3 NRXN1 OR4K1 OR10A4 OR4C6 OR2T4 OR2G6 C3orf70 OR8H2 DNAH11 CSMD1 LRP1B TMCO4 OR5T1 HSPB8 OR2T33 OR4C13 OR9A2 ZEB2 OR10G8 TTN MROH2B OR4A16 OR4C3 CELSR3 OR5L2 CSMD3 NUP93 PDE3A

Column: 13059_2022_2607_MOESM4_ESM.xlsx-Table_S3-Table_S3_Canonical_cancer_drivers
Caption: could not be mapped. Only 11% of the resulting 591 canonical drivers (Additional file **4**)  Additional file 4: Table S3. Canonical cancer drivers
Genes (591): TAF15 AXIN2 ATM FAT4 SSX4 CACNA1D APOBEC3B POLE CAMTA1 KMT2D H3-3A ECT2L CDH10 SIX2 RBM10 U2AF1 PPM1D CYP2C8 MED12 GATA2 A1CF MYH9 MYC SUFU RUNX1 RPL10 MDM2 NFKB2 MYOD1 CDKN2A H3C2 BTG1 ATP1A1 DDB2 CRTC1 IKZF1 SIRPA NPM1 CIITA KLF6 BCORL1 ARID1B TAL1 TRRAP USP8 BAP1 HRAS STAG2 ZEB1 FGFR4 MSH2 TENT5C SMC1A DEK SMAD4 ERBB4 ACVR1 CLTCL1 B2M CPEB3 ZFHX3 AKT2 ZNF521 AR CCR7 PTPRT ANK1 PIK3CA MITF BRCA2 BRD4 MECOM XPA NSD3 TNC POLG PLAG1 TNFAIP3 FANCG PML BIRC3 CYLD FBXW7 FOXR1 PTEN CNBP BCL9 PRPF40B ETV1 SMARCE1 DROSHA YWHAE MRTFA FOXL2 IKBKB BCL11B SMARCD1 DICER1 NF1 FOXO1 EGFR REL RPL22 ARHGAP26 PIK3R1 PDCD1LG2 FAT1 KDR STAT6 STK11 MYCN TNFRSF17 BRAF DDIT3 DCC ERG CRLF2 SRSF2 FOXP1 BLM SYK BCL9L CD74 ARAF SUZ12 MAPK1 RFWD3 FBLN2 ARHGEF12 MAML2 PRDM16 PBX1 HIP1 ISX DDX6 HOXC13 BCL11A TSHR FGFR2 PSIP1 KEAP1 ASXL2 JAK2 LATS2 ELL VAV1 BRD3 GATA3 CCNB1IP1 WAS JAK3 NTRK1 CD79A HLF TMEM127 TNFRSF14 NBEA POT1 HNRNPA2B1 FGFR3 RAC1 RNF43 CCDC6 EWSR1 LZTR1 BMP5 CDK12 PRDM1 RAD51B FLT4 CTNNA2 SH3GL1 TRIM27 ACVR2A FOXO4 DNM2 SOX21 TCF3 PTPRK BRIP1 PIM1 PIK3R2 FCGR2B EPS15 AKT3 BCOR NFKBIE LMO1 RMI2 IRF4 MAX XPO1 DNMT1 DDX10 CASP8 NOTCH2 SMO SIX1 CD274 PTPN13 RSPO2 GPC3 MTCP1 SDHAF2 ARHGAP5 WT1 HOXD11 ROS1 NCOR1 PTPRD PTPRC LRIG3 ZNRF3 MDM4 MLH1 GLI1 HIF1A FANCA GNA11 AXIN1 BAZ1A PREX2 CASP3 IL7R TBL1XR1 TGFBR2 SETDB1 PABPC1 MSI2 CBFB BMPR1A SH2B3 FAM47C SMAD3 XPC BTK EIF3E AFDN MYD88 FCRL4 RGPD3 NR4A3 ERCC2 SOX2 EXT1 CYSLTR2 DCAF12L2 EBF1 UBR5 CHD2 LRP1B NT5C2 OLIG2 SSX2 PMS1 NTHL1 ROBO2 PRKCB MAFB BCL2 CNOT3 POU5F1 SBDS TFE3 CTNNB1 MN1 WNK2 HOXA13 RGS7 RHOA CCND2 STAT3 STAT5B SRC DNMT3A PTPN6 WIF1 IDH1 MAP2K2 PAX5 ALK CBLC DGCR8 SPEN LATS1 HOXA11 CCNE1 EP300 FAT3 BCL6 GPC5 POU2AF1 RPL5 HOXD13 TRAF7 PHF6 SET ETV5 TET1 WWTR1 MACC1 BCL3 RB1 CREB1 NBN CBL STIL RHOH ID3 ERBB3 KDM5A CSF1R MLLT10 IRS4 CALR FANCE CD209 TPM3 FUBP1 FLNA ZRSR2 SDHD CASP9 TSC1 PTPN11 ZBTB16 CDKN1B FGFR1 PDGFRA JAK1 CDK6 NUP98 CDKN1A PDGFRB CREB3L1 SKI TLX3 MAF MPL ATR BRCA1 KAT6B SND1 KIT ARHGEF10 LEPROTL1 TRIM33 BARD1 HMGA1 NAB2 MTOR COL2A1 CLTC ZNF479 MALT1 SALL4 GRIN2A SGK1 NF2 IL6ST CXCR4 HEY1 KDM6A FSTL3 SETD2 SLC34A2 TAL2 ARID1A FOXO3 PCBP1 TERT GATA1 ABL1 RAF1 SSX1 NKX2-1 NCOR2 SETD1B MYB FES CHEK2 CTCF FANCF ABI1 FBXO11 ERCC3 MGMT EZH2 FAS ELF4 TBX3 WRN LPP USP6 SOX9 ITGAV BUB1B SRSF3 PRDM2 CBLB CDC73 ETNK1 CREBBP ZNF331 ATP2B3 PLCG1 VHL STAG1 NCOA2 CTNND1 ZNF429 CDKN2C KMT2C NTRK3 PAX3 JUN AKT1 PATZ1 LARP4B ATF1 TSC2 FEV RARA SOCS1 ARID2 KNL1 CDH17 CD28 MAP2K1 KCNJ5 FEN1 PRKAR1A ASXL1 SPOP PTK6 DDX5 HOXA9 BIRC6 RECQL4 MAP3K13 SFPQ N4BP2 IGF2BP2 FH CUX1 KNSTRN EXT2 CCR4 ABL2 SFRP4 RIT1 PALB2 MEN1 CRNKL1 RSPO3 LEF1 TP53 CARD11 BCL10 RAD21 POLD1 ELF3 MYCL P2RY8 IDH2 NDRG1 CNBD1 NOTCH1 RUNX1T1 TLX1 ATRX CUL3 RET S100A7 TCF7L2 TFEB PHOX2B QKI TET2 CCND3 PBRM1 ESR1 NCOA4 FLCN CREB3L2 SETBP1 CBFA2T3 TRIM24 FLT3 PRKACA PPP2R1A DDR2 CCNC EPHA3 ZMYM3 POLQ ERCC5 GRM3 NRAS EIF1AX DAXX KRAS HOXC11 SDHA PPARG KLF4 AMER1 APC CDX2 MAP2K4 CEBPA ARNT FUS MET EED FKBP9 PPP6C RANBP2 PIK3CB PER1 BCL2L12 LYL1 NFE2L2 FOXA1 MLF1 EPAS1 NUTM1 FANCD2 ACKR3 MUTYH CDH11 ERBB2 AFF3 NFATC2 CARS1 BAX NSD2 RAP1GDS1 ERCC4 CDH1 HMGA2 PDGFB BCLAF1 EPHA7 ETV4 USP44 NRG1 SDHC FANCC HNF1A PTPRB SMAD2 ARHGEF10L CDK4 FLI1 SDHB SF3B1 ELK4 ETV6 PTCH1 DDX3X KAT6A KAT7 KMT2A CTNND2 FAM135B RAD17 TCL1A FHIT CCND1 LMO2 MSH6 H3-3B PRF1 ACVR1B TP63 MAP3K1 KDM5C CIC CHD4 LCK PMS2 SMARCB1 TEC CHST11 GNAQ CSF3R CD79B SMARCA4 GNAS AFF4
